Gene lists read by software from the paper's tables and supplementary files (Rummagene). Names were converted to human gene symbols, whatever the organism studied; row order is not kept.

Genes (8): ATF5, FOXA1, FOXA2, FOXA3, GATA4, GATA6, ONECUT1, PROX1
Column: 41598_2021_88727_MOESM1_ESM.docx-0-Transcription_Factors
Caption: amongst human and pig species, ranging from 86 to 99.1% pairwise identity (Supplementary Table **S1**)  Supplementary Information

Genes (7): ATF5, FOXA1, FOXA2, FOXA3, GATA4, GATA6, PROX1
Column: 41598_2021_88727_MOESM1_ESM.docx-1-Transcription_Factor
Caption: amongst human and pig species, ranging from 86 to 99.1% pairwise identity (Supplementary Table **S1**)  Supplementary Information

Genes (23): ABCB1, ABCC2, ACTA1, ACTA2, AFP, APOA1, ASGR1, AXIN2, COL1A1, CYP1A2, EPCAM, FAH, G6PC1, GATA4, GATA6, SERPINA1, SLCO1A2, SLCO2B1, SOX17, SOX9, TF, TTR, UGT1A6
Column: 41598_2021_88727_MOESM1_ESM.docx-2-GENE_SYMBOL
Caption: amongst human and pig species, ranging from 86 to 99.1% pairwise identity (Supplementary Table **S1**)  Supplementary Information

Paper: PMC8085017
